Paper: PMC12813978
Gene lists read by software from the paper's tables and supplementary files (Rummagene). Names were converted to human gene symbols, whatever the organism studied; row order is not kept.

Column: cb5c00569_si_001.pdf-0-Gene_name
Genes (13): CRBN MDM2 CUL3 CUL2 SKP1 DDB1 CUL5 VHL FBXO21 SPSB2 RBX1 CUL1 CUL4A
